Paper: PMC4466407
Source: Rummagene, which extracts columns of genes from supplementary tables. Genes are given as human symbols even where the study used another organism, and not in the table's order.

Column: jcav06p0593.nxml--Gene
Caption: contained 25 ng of cDNA, gene-specific forward and reverse primers for each gene, and **1**  Primer sequences used in quantitative real-time polymerase chain reactionADAM23CDH2CDKN2A (p16)CDK4CXCL4GAPDHMAP2K3MMP14NFκBSNAI1TIMP2TIMP3VIMZEB1
Genes (12): CDK4, MAP2K3, ADAM23, SNAI1, PF4, TIMP2, TIMP3, MMP14, VIM, ZEB1, CDH2, GAPDH
